Paper: PMC8484013
Gene lists read by software from the paper's tables and supplementary files (Rummagene). Names were converted to human gene symbols, whatever the organism studied; row order is not kept.

Column: 41388_2021_1877_MOESM11_ESM.xlsx-Sheet1-Gene_names
Caption: was mainly localized in the cytoplasm and cell membrane in HCT116, SW480, DLD-1, and HT**2**  supplementary data 2
Genes (114): ACTR3, ADAM10, AKAP13, ANAPC7, ANP32B, AP2M1, APMAP, ARF4, ARF5, ARL3, ATP6AP2, ATP6V0D1, C18orf21, CACHD1, CAVIN3, CD59, CDC42BPA, CKAP5, CNP, COPB1, COX5B, COXFA4, CPNE7, CTCF, CTSZ, DAD1, DCD, DHCR7, DNAH8, DPM1, ECT2, EIF2B5, EIF3K, EIF3L, EIF3M, EMC2, ENO1, ESPN, EXOSC2, EXOSC9, FBXO2, FLOT1, GDF15, GNG5, GPX1, GTF2E2, GTF2H4, GTF2I, GTF3A, GULP1, HACD2, HAT1, HSD17B12, IMP4, KLF4, KPNA1, KRAS, LGALS3BP, LYPLA1, MACROD1, MICU2, MLEC, MRPL10, MRPL35, MRPS30, MSMO1, MTPAP, MYOF, NCAPD3, NDUFB3, OPA1, PCMT1, PDS5A, PHLDA2, PKP2, PLSCR1, POLR1E, POLR1G, PPFIA1, PSMD11, PSMD12, PSMD13, PWP2, PYCR3, R3HCC1, RAB35, RAI1, RAI14, RBM22, RNF141, RNF213, RPP30, SEC63, SHCBP1, SHROOM3, SLC25A11, SLC25A22, SNX9, SPTLC1, SRP19, TBL3, TEDC1, THAP12, TIAM1, TP53RK, TRIP13, VKORC1, VPS37C, WAPL, WRNIP1, YY1, ZC2HC1A, ZC3H15, ZNF593
